Paper: PMC8303761
Gene lists read by software from the paper's tables and supplementary files (Rummagene). Names were converted to human gene symbols, whatever the organism studied; row order is not kept.

Column: ijms-22-07476.nxml--Symbol
Caption: 5 and Figure 6. Ct values, p values and fold regulation are demonstrated in **Table 1**  Changes in gene expression between passage 3 and passage 6CD44CD105CD29CD73CD45CD90
Genes (5): CD44, PTPRC, NT5E, ITGB1, THY1
